Paper: PMC7902015
Source: Rummagene, which extracts columns of genes from supplementary tables. Genes are given as human symbols even where the study used another organism, and not in the table's order.

Column: fimmu-11-498703.nxml--Symbol
Caption: clinical correlation (SLE1–SLE8) and microarray analysis (SLE9–SLE12) were presented in Supplementary Tables 1 and **Table 1**  Top 10 of upstream analysis associated with DEGs of CD38+CD43+ B cells between healthy donors and SLETBX2E2F3E2F1E2F2MITFFOXM1MYOD1STAT1IRF7IRF1
Genes (10): E2F1, E2F2, E2F3, FOXM1, IRF1, IRF7, MITF, MYOD1, STAT1, TBX2

Column: Table_3.docx-0-Symbol
Caption: subset. The top 30 upregulated or downregulated genes among the DEGs are presented in **Supplementary Table 3**  Click here for additional data file
Genes (28): ACTA2, BFSP2, BIK, CCR1, CHST6, CMPK2, CST3, DHRS9, ELOVL3, FCN1, FGFBP2, H2BC26, HOXB6, IFI27, IFI44L, IFIT1, IFIT3, LAG3, LGALS2, NKG7, NOD2, OASL, PNMA2, RSAD2, S100A12, SPATS2L, UCHL1, ZNF683

Column: Table_3.docx-1-Symbol; Table_3.docx-3-Symbol
Caption: subset. The top 30 upregulated or downregulated genes among the DEGs are presented in **Supplementary Table 3**  Click here for additional data file
Genes (28): ACVR1C, ALKAL2, ARHGAP20, ARHGEF10L, ARRDC4, AUTS2, CAMK2N1, CD6, EML6, ESR2, FBLN2, FOXP1, GYPE, LCN15, LCN8, MEGF6, MGP, MID2, NEXMIF, PCBP3, PTPRB, PXDNL, RHPN2, SDK2, SETD7, SLC38A11, TMEM71, ZBTB16

Column: Table_3.docx-2-Symbol
Caption: subset. The top 30 upregulated or downregulated genes among the DEGs are presented in **Supplementary Table 3**  Click here for additional data file
Genes (25): AICDA, BIK, CCR1, CD2, CDT1, CHST6, CMPK2, FADS1, FGFBP2, GMPR, H3C15, IFI27, IFI44, IFI44L, IFIT1, LAG3, MT1E, OASL, PLAAT2, PNMA2, RSAD2, SPATS2L, TYMS, UBE2C, USP18

Column: Table_3.docx-4-Symbol
Caption: subset. The top 30 upregulated or downregulated genes among the DEGs are presented in **Supplementary Table 3**  Click here for additional data file
Genes (25): ADM, AP1S2, BIRC5, CMPK2, DLGAP2, FAM171A1, GALNT18, GMPR, H2BC7, H3C11, H4C13, IFI27, IFI44, IFI44L, IFI6, IFIT1, IFIT3, IFITM1, LAG3, MX1, OASL, RSAD2, SLC35D3, USP18, XAF1

Column: Table_3.docx-5-Symbol
Caption: subset. The top 30 upregulated or downregulated genes among the DEGs are presented in **Supplementary Table 3**  Click here for additional data file
Genes (27): ABCB4, AFF3, AUTS2, BACH2, CD5, COL19A1, CXCR5, FRZB, GPA33, JAZF1, KCNH8, LCN8, LRRK2, LTB, MEGF6, MPEG1, MS4A7, MYO15B, NIBAN3, P2RY14, PLEKHA1, PLEKHG1, SIX1, SMIM5, SORL1, TMEM71, TRAF5
